Source: Rummagene, which extracts columns of genes from supplementary tables. Genes are given as human symbols even where the study used another organism, and not in the table's order.

Genes (21): DLL3 MAML1 NOTCH2 HEYL JAG1 HEY1 MAML3 MAML2 CSHL1 HES7 NOTCH3 DLL1 GAPDH JAG2 DLL4 HEY2 NOTCH4 NOTCH1 HES5 HES1 MYC
Column: cmar-10-1439.nxml--Name
Caption: (TaKaRa). GAPDH was used as an internal control. The primers used are listed in **Table 1**  List of primers used in this studyGAPDHHES1HES5HES7NOTCH1NOTCH2NOTCH3NOTCH4JAG1JAG2DLL1DLL3DLL4MAML1MAML2MAML3MYCHEY1HEY2HEYLCSL

Paper: PMC5997178
